Gene lists read by software from the paper's tables and supplementary files (Rummagene). Names were converted to human gene symbols, whatever the organism studied; row order is not kept.

Genes (18): AAMDC, AP1S3, ARF5, CACNA2D1, CD72, CIMIP2C, EPHB2, GNG2, MCF2L, MEIS2, PES1, PRRC2A, PTCD2, RNF2, THAP1, TRMT10A, TTC38, ZMIZ2
Column: ehp6174.nxml--Location
Caption: 5 (50%) PM2.5-associated CpGs had the same direction of effect in the SAPALDIA study (**Table 5**)  Replication of previously reported EWAS signals for long-term exposure to NO2 and PM2.5, in the SAPALDIA study, single- and multiexposure models32823941ARF5TTC38GNG2PTCD2AP1S3BAT2116947203THAP1C11orf67CD72MCF2LNCRNA00119CACNA2D1EPHB2RG9MTD2MEIS2RNF227396765C20orf5636618841133331128C2orf70PES1ZMIZ2

Paper: PMC7263738
